Paper: PMC11415613
Gene lists read by software from the paper's tables and supplementary files (Rummagene). Names were converted to human gene symbols, whatever the organism studied; row order is not kept.

Column: mmc1.docx-1-Table_S2_Key_Resources_with_respect_to_Primers_qPCR_1
Genes (12): AFP HS3ST1 HS3ST2 HS3ST3A1 HS3ST3B1 HS3ST4 HS3ST5 HS3ST6 ICAM1 KRT19 PDX1 SOX17
